Gene lists read by software from the paper's tables and supplementary files (Rummagene). Names were converted to human gene symbols, whatever the organism studied; row order is not kept.

Genes (13): ATP13A2, CLN3, CLN5, CLN6, CLN8, CTSD, CTSF, DNAJC5, GRN, KCTD7, MFSD8, PPT1, TPP1
Column: v1.xml-Table_1-Disease; v1.xml-Table_1-Gene

Paper: PMC3774306
